Paper: PMC12727745
Gene lists read by software from the paper's tables and supplementary files (Rummagene). Names were converted to human gene symbols, whatever the organism studied; row order is not kept.

Column: 12035_2025_5627_MOESM2_ESM.xlsx-Sheet1-Antibody_Information_Used_in_Immunofluorescence
Genes (5): C1QA P4HB KRT6A APOM CDH13
